Paper: PMC7811505
Gene lists read by software from the paper's tables and supplementary files (Rummagene). Names were converted to human gene symbols, whatever the organism studied; row order is not kept.

Column: 467_2008_Article_968.nxml--Gene_inheritance
Genes (5): CLDN16 EGF FXYD2 SLC12A3 TRPM6
